Paper: PMC4846825
Gene lists read by software from the paper's tables and supplementary files (Rummagene). Names were converted to human gene symbols, whatever the organism studied; row order is not kept.

Column: animals-06-00025.nxml--Farm
Caption: for animal characteristics and the results of the evaluation are summarized per farm in **Table 3**  Number of animals evaluated (n), number of animals per pen, mean age at slaughter (d), slaughter weight (kg) and the number of scars and fresh injuries per animal (mean ± SD) evaluated for each commercial farm. (Total: LS-means ± SEM). In addition, the percentages of animals with severe injuries and those without any lesions are given for each farm and in totalF1F2F3F4F5F6F7F8F9F10F11Total
Genes (9): ATP5PF, F9, F2, F5, F8, F10, F7, F3, F11
